Paper: PMC12227348
Source: Rummagene, which extracts columns of genes from supplementary tables. Genes are given as human symbols even where the study used another organism, and not in the table's order.

Column: 40291_2025_Article_788.nxml-Table_1-Gene_symbol
Genes (26): TACC2 CHGB ISL1 TH CHGA STMN2 GABRB3 CHRNA3 DCX SNAP91 UCHL1 CCND1 POSTN PHOX2B SLC6A2 GAP43 DDC DBH PRRX1 CRMP1 ST8SIA2 FMO3 ELAVL4 STMN4 KIF1A B4GALNT1
